Paper: PMC6802276
Source: Rummagene, which extracts columns of genes from supplementary tables. Genes are given as human symbols even where the study used another organism, and not in the table's order.

Column: NIHMS1530254-supplement-table_1-10.xlsx-Supplementary_Table_2-Unnamed_6
Caption: not different from background even after 196 days (Fig. 2c, for statistical analysis see: **Supplementary Table 1**)  Supplementary Table 1. Statistical analysis for Fig. 2c (ANOVA and post-hoc Tukey’s tests)Supplementary Table 2. Dominant deafness variants potentially targetable with SaCas9-KKH. Entries from Supplementary Data 6 were filtered for entries that are also represented in the Online Mendelian Inheritance in Men (OMIM) database and have at least one publication confirming dominant inheritance and association with deafness. Links to the OMIM Database are included.Supplementary Table 3. ClinVar Database, selected for dominant entriesSupplementary Table 4. ClinVar Database, dominant entries targetable with SaCas9 (only single nucleotide variations). Three nucleotides upstream and downstream of variant site is indicated to indicate the formation of GRRT PAM site.Supplementary Table 5. ClinVar Database, dominant entries targetable with SaCas9-KKH (only single nucleotide variations). Two nucleotides upstream and downstream of variant site is indicated to indicate the formation of RRT PAM site.Supplementary Table 6. Registry file for deep sequencing data files including SRA accession numbers.Supplementary Table 7. Specification of plasmids used in this study.Supplementary Table 8. gRNA sequences and usageSupplementary Table 9. ClinVar Database, all entries targetable with SaCas9 (only single nucleotide variations). Three nucleotides upstream and downstream of variant site is indicated to indicate the formation of GRRT PAM site.Supplementary Table 10. ClinVar Database, all entries targetable with SaCas9-KKH (only single nucleotide variations). Two nucleotides upstream and downstream of variant site is indicated to indicate the formation of RRT PAM site
Genes (15): SLC17A8, COL11A2, GJB6, COCH, HOMER2, CD164, MYO7A, TMC1, TECTA, MYO1A, P2RX2, ACTG1, MYH9, DSPP, MYO6
